Paper: PMC11018000
Source: Rummagene, which extracts columns of genes from supplementary tables. Genes are given as human symbols even where the study used another organism, and not in the table's order.

Column: IANN_56_2329132.nxml-Table_2-Cytogenetic_abnormality
Genes (16): NRAS KRAS EZH2 TET2 PTPN11 TP53 RUNX1 ASXL1 CEBPA DNMT3A STAG2 KMT2A U2AF1 NPM1 SRSF2 FLT3
